Paper: PMC13315681
Source: Rummagene, which extracts columns of genes from supplementary tables. Genes are given as human symbols even where the study used another organism, and not in the table's order.

Column: mmc4.xlsx-Table_S4_DEGs_from_GEPIA-Gene_Symbol
Genes (1840): UBE2A CCDC80 EIF3K RPL31 FHIP2B VXN PBK HMGN4 DPP4 ANO10 STXBP6 FAM50A CDA RSPO3 CDCA5 RPN1 CDT1 SLC35F6 CGREF1 CYP7A1 CXCL2 SKA3 E2F1 RHNO1 CDKN2C NOMO2 HCFC1R1 COX7A2 ANGPTL6 SLC25A27 SAE1 CD163L1 SPC25 TNFRSF12A CLEC4G PRIM2 HGH1 ZNF28 TGFBI ACSM3 LMNB1 TOMM6 GABBR1 SUB1 CCDC86 RNASEH2A RAD51C RRP9 ACP5 HGF SLC25A37 UFD1 NDUFAF2 DYNC1H1 RPLP2 HLA-DQA1 TRAPPC2B VIRMA FLYWCH2 PLVAP SEC61G ID1 CAPNS1 SMS LAMTOR2 UCP2 TXN C1orf54 IL32 LTB INMT PFDN2 RPS7 LSM8 AMN ABHD12 CENATAC BRIX1 ATP1B1 PALM3 UTP14A RPL4 SACK1H IGBP1 DAPK2 ALG1 NELFE GLYATL1 SEC31B CYC1 RPS18 NNMT CDC45 YWHAZ COX8A PLAC8 AKR1C1 MAF1 MYO18A SRSF11 PAPSS1 ITGB3BP PFDN4 SPC24 GHR DPP3 RAN IFI35 CD3D ICAM2 CDC6 NPIPB4 LAMP2 GCKR ALDH3A1 HLA-DRB5 SAA4 ATOH8 NTAQ1 TRMT112 UBD TTC36 PRMT2IP RRS1 TNFRSF4 SPART SAA1 FOXM1 LY6G5B TOP2A CSF3R MND1 SLC43A2 TMEM9 TPPP3 CACNB2 GBP2 CSAD IGSF9 MCRIP1 STMN1 DTNBP1 MAN2B1 MAGED2 APLN GOLGA8N TRIM28 JMJD4 SNCG AFM MAZ SMYD3 NAT2 NAMPT ACCS FAM151A MME RABIF SPP1 SHARPIN ZFP36 ALG8 RPS13 RPL23A SYT9 MYO7A NSMCE1 NDUFB6 LYRM4 CIDEB CCL14 MESP1 CYP3A4 AURKA TRIM66 UGT2B17 VIPR1 BMPER KCNN2 TZMP1 EPOR APOA4 GSTZ1 LEF1 DEFA1 CSTF2 ACAP3 C1orf35 PNPLA7 PCNA LHX2 BOP1 ALYREF FCN3 VPS28 MRPL55 SNF8 LCMT1 ENTREP3 KPNA2 DOLK PSENEN CDCA3 RBM34 ERICH5 NHP2 NCAPH2 TM4SF5 PLIN5 ALG3 ZIC2 ARHGEF39 CLTRN ARV1 KBTBD11 NHSL3 UBALD2 BRMS1 ATAD2 CANT1 MUC3A PXMP4 OST4 ACADL SMO NDUFA2 TP53BP2 ADRA1A HLA-DMB SFRP5 CHRD OGDHL KIF4A SLC13A5 IK GSTA4 RPS4X BPNT1 HNRNPA1L3 LSM4 NUSAP1 CKAP2 PKMYT1 F9 TBCE GPATCH4 TOMM20 KIFC1 CLIC1 LGALS4 HAL ARPC3 OIT3 COXFA4L2 VARS1 ADAM15 COLEC11 PDGFA PIGY CLASRP HBB ENPP2 SRC AKR7L CKS1B CD320 TPGS2 HTATIP2 CYB5R1 THBS4 EPS8L3 CYP3A5 RIPK2 MT-ND4L PLA2G2A UBXN1 BBOX1 GRK6 MRPL14 CPE CDCA8 HLA-C RBP7 RUVBL1 GGT5 NCAPH DAXX CD1D PKM PSMC3 LAMTOR4 DPT AZGP1 RAC3 CCN1 PLA2G4B DPM3 DTYMK PRKCSH AMDHD1 TRAIP RPN2 RBM42 FASN ARSL SLC6A8 TSPAN15 MT-ND1 PTGIS RPL26L1 EXOSC5 DAP3 CLTA HSD11B1 GPAA1 RTN2 VNN1 FOLR2 KRTCAP3 RPL41 TMEM258 AGER TEDC2 SLC7A2 HMMR MT2A SUMO2 S100A13 ARHGAP10 CTSA ATP5MG HOGA1 UBE2T GSTM2 THOC3 SEMA3F RPS23 YIPF3 EIF3M SYNGR1 LAPTM5 EFHD1 OLFML3 ANKRD29 EBF4 ANKRD39 COX7B ADCY1 MT1F RPSA GRAMD1C MORN2 AVPR1A ADSL CPT1B CAV1 CD2BP2 CYP4A22 CDK11A GPKOW CENPH CYP2B6 VBP1 EMCN CXCL9 CRYBG2 GADD45B TM4SF4 ENSA PSMA6 NDUFA12 MCM4 LTAP1 DPY30 LY96 STK39 NECAB3 NDUFB9 CENPK NDUFS6 JCHAIN HK3 ELOVL1 FHIT FABP5 RNF152 ATP6V1E1 CCT5 VIL1 UXS1 BUD23 TMEM97 BTG3 ALPL CITED2 HRCT1 CENPL OXT RRM1 FAM111B EHD4 SLCO1B3 PKN1 POC1A SND1 HAUS4 POLD1 COX6A1 JPT1 HLA-DMA ENO3 DEPTOR MGP TUBB KAZN LAMC1 HNRNPA1 NPC1L1 SCAMP5 SYNGR2 CACNA1H TMCO1 COL4A2 G0S2 TTC39A TCIM SRD5A2 STEAP4 PTPRS APOA5 BYSL ZP3 KIFAP3 EMC2 HP LPIN3 SLC28A1 CCBE1 RPL15 RUVBL2 H2AZ2 ASPH DEFA3 ZWINT NPIPB3 RFX5 PECAM1 SCARA3 CD5L UCK2 MAP1S SNRPE RAMAC ARPC5 MARCKSL1 COL4A1 ATP5MC2 FLVCR1 PAFAH1B3 COXFA4L3 ZNF160 GABRD EEF1D C1QTNF1 ARRDC2 COL1A1 CAMK2B SYT7 ACTN4 SLC10A1 SMIM24 APOA2 CBS UGGT1 PDGFRB ROBO1 PEX11B RND3 KCND3 MRPL21 PODXL CDC25C CSRNP1 B3GNT5 CDH13 LRPAP1 AUTS2 CLDN7 ASPM SLC11A1 MT-ND4 CLEC4M EXOC3L4 NOTCH3 OLFM2 POLA2 TMEM147 C12orf75 TARBP1 HSPG2 RBM8A TLCD1 SKA1 NAA20 EGR1 FPR1 PTGFRN ZMAT2 TMEM98 PDCL3 TMED3 GPD1 PDZD11 APOLD1 NSA2 SULT1E1 CFL1 SLC41A3 CAPN3 PSMD2 HMGA1 RPL12 BCAP31 PLK1 CCNE1 SLC52A2 RELB NEIL1 UBE2C TPRG1 HBA2 NSUN5 WDR76 INHBB CCL21 FYB2 CYP2A6 SLAIN1 NMB MOGAT2 NDUFA8 TCF19 COL15A1 TM4SF1 LTB4R BCL2L12 MCC ZNF585A TRAF2 RSRP1 BCL6 MYL6 TMEM25 RNF157 C17orf58 NDUFA13 CLN6 COP1 CALR ANAPC11 RTP4 ECT2 TUBG1 PNISR PYCR2 ENY2 APOBEC3B CCT6A CACYBP CPSF3 ATP5MC1 ATRAID CCNB1 PSME2 CLDN10 OAT WDR27 SLC38A6 ABCC9 MUC6 PPP2R1A AIDA PARPBP RGCC FANCC PRDX5 CYSTM1 CBX8 MMP14 CTSH TIMM17B NBPF8 ITPKA VAT1 PHPT1 TFPT FAM222A SEC11C C1QA SLC35B2 SERPIND1 CYRIB LSMEM1 KIF20A MPZL1 GNMT UQCRH HOOK2 ADAMTS2 BAMBI PLOD3 PTGES3 CDC20 CLGN PYCARD UQCRB PSMD10 NR1I2 TMEM14C TRAPPC2L EIF3H ATIC HLA-DQB1 CPD SOX12 KNSTRN CENPF NR4A1 TATDN3 CBR1 PPDPF VPS33A RPL24 AKR1C8 PEG10 ZNF775 BOLA2 CMSS1 MT1A CCT7 COX6B1 CD34 NCAPG2 IGSF8 IFI30 BBLN SLC25A18 STIP1 DHRS7 GLB1 FAM229A SERF1B RPS27 AGAP4 CBFA2T3 SECTM1 CRP TACC3 SERPINB1 MIS18A SKA2 TRPV4 NUTF2 NEK2 TUBE1 VWF AP3B1 CENPM FXYD5 ACSL4 AGAP5 S100A4 PIK3R2 SLAMF8 RPL36 ANXA11 PAN2 HM13 TAGLN2 CYP2A7 DDOST FIBP CCDC196 ADCK2 CDKN3 ADAT2 DNHD1 ALKBH2 PDIA6 PVALB ZC3H13 FAU AGAP6 CDHR2 FKBPL HPX NTF3 INS-IGF2 EPHX2 P4HA2 COMMD5 PHYHD1 RTRAF COX7C ABCA8 HGFAC IRF6 HFE NDUFC2 MT1G SUSD4 FKBP1A PLCH2 RAD21 NDUFAF8 AATF CES4A FCGR2B CPVL HLA-DRA CD151 FOXRED2 NAXE RGS5 ORMDL2 SPTBN2 MRPL24 ANXA13 BOLA3 ATP6V0E1 CTHRC1 LYVE1 APOC2 PARP1 NEDD4L OSGIN1 MT-ATP6 RFC4 HLA-B SNRPD3 LSM2 UBE2S TMEM82 TSPAN4 ARL2 PRSS2 DTX1 GPNMB FGB PSPH EPHX1 FBLN7 MARCO DNAJC12 SERPINI1 SHFL TREM2 GBA1 TMEM45B NACA EIF3CL UNC13D HTATSF1 CLEC14A GCGR HELLS TBCB PRIM1 TROAP TEAD2 C7 CTSC LRP11 TM7SF2 ROMO1 DCTPP1 ACAD11 OLFML2B ZMAT5 TXNRD1 TTC9 AASS PTTG1 CKLF ARK2C PRC1 MT-CO2 NT5DC2 CUTA HLA-A TRIM16 ECHDC2 IFITM10 SAMD5 GLUL AKAP17A CXCL14 SATB1 MAN1C1 PARVB MT1H ATP6V1F GRAMD1A GTF2IRD1 UQCR10 CCL15 CXCL12 RPL27 CETN2 CD36 EXOC4 C6orf89 MRPS17 ALMS1 RPS16 LSM7 GPANK1 C8A CHCHD6 TAT G6PD COX20 SERPINH1 PIR GGCT PPP1R3B MAGOHB PSMD4 POLR2G PDCD2L TMEM101 TSLP COPS6 YJEFN3 SWAP70 KCTD17 CXCL10 BICDL1 HPGD SMARCA4 CORO1B MMP11 CLDN2 JCAD SPATC1L AQP3 DCTN2 TRIM31 PSMB3 SLC39A1 C9 LRRC1 GNPAT FXYD1 NUDT1 SPON2 ETV4 BUB1B RRM2 PMF1 MRPL47 AKR1D1 ACSM5 SOX9 SH3BGRL3 ANXA2 C6orf47 PPT1 DNAJB11 ITGB4 DOCK5 FCN2 UQCC6 STYXL1 PLIN4 FNBP4 RPL29 PPIH PRSS53 NDRG2 DDX41 RIC3 PLP2 FLAD1 PYGB IFI6 CCNL2 ADH4 BSG SELENOM SAC3D1 PLGLB2 FAT1 WASHC5 PODN ILF2 SRD5A3 SPATS2 CLN3 POLR2K CHRNA4 SQLE TNFRSF21 PAMR1 PCLAF DTL PDGFRA TAF1C NABP2 CD24 COPA TMED9 DCAF13 FN3K UBA52 SPRR3 SEZ6L2 ETFDH AKR1C3 PET100 ACOT12 ECM1 KLHDC3 SNRPD1 ESM1 TUBB2A FBL NUF2 SRPX MRPL9 DTX4 DPH1 LGALS9 MPPED1 PTK2 CCT4 MCAM GINS1 MRPL13 C1orf198 IFT25 FAM241B POLR1H HACD3 CYP2C8 TMEM14B TAX1BP3 GEMIN6 MIF4GD C8orf33 CDK4 H2BC12L PYCR1 TGM3 RPL19 NUDT14 PRSS1 PSMB5 CHST4 POLR2L GLA DBH PSEN2 PDIA3 CDKN2A PSMC4 DUSP1 ECSCR RPL39 HAND2 TAX1BP1 RPP21 ZNF544 TENM1 SNRPC VEGFA CHEK1 SCNM1 PNN SLC50A1 ATP5MF RRAGD NUP37 NR2C2AP BACC1 CHAF1A STC1 IL1RAP LMAN2 ABLIM3 BUD31 HBA1 PPIB TMEM209 MAD2L1 TUBA1C SRRM2 AFP MATCAP1 HLA-DRB1 SEMA3G SLC39A14 EPO PGA4 ACP6 FGL1 MRC1 SPARC UQCC5 RPS14 THRSP EHMT2 AGBL5 GPC3 UQCC2 MKI67 DTD1 NUDT2 UBE2Q2 TESC F5 IDO2 ISG20 LYPLAL1 TYMS TUBA1B RPL8 PBXIP1 ARF3 COLEC10 SERPINA3 SSR1 LGALS3 NAP1L1 LCN2 FEN1 TMSB10 BAG6 PHLDA2 GASK1A GYS2 S100A8 GSN PIGT PPM1G ATP6V1C1 ELOB PRAP1 CYP26A1 SLC3A1 THOC7 TBCC PHLDA3 ANK3 AP1S1 CENPW CCHCR1 TMEM183A TIMM9 PYGO2 RPLP1 LASP1 LIFR VIM HKDC1 ABCB6 EEF1A2 EMC4 C1QTNF5 C8orf76 PIK3IP1 CSE1L DRAP1 BEX3 TRPM8 SNX15 TBX15 DYNLRB1 DBN1 FDPS TPX2 POLR2J2 CD63 CTNNBL1 TMEM150B FTL PUF60 MLXIPL LCAT PPP1R11 CRTAP CLDN15 TPP1 NEU4 CENPA ORM1 TRIP13 TMEM164 STAB2 PDAP1 PTMA MAMDC4 TBC1D16 DAD1 SUCO VAMP5 TSPAN8 SPNS1 IGF2BP2 MFSD2A UHRF1 NFKBIZ TSEN15 MAPK8IP3 ATP6V0B BLOC1S1 PLSCR4 HMGN2 RNF187 SHISA4 PRELP NSL1 MAP2 EMC3 MRPL17 ATP1B3 CCDC28B COPG2 C15orf40 CBX1 ADAMTSL2 PPIC MYL6B TWF2 ADISSP MBL2 H2AX MCM7 KNL1 RAMACL CCL23 ISG15 DHX9 MFAP4 NPC2 ITGB1BP1 ATOX1 IL4R SPSB2 METTL27 SNRPB2 SOX4 NRM SORT1 ADH1B HAX1 RAMP2 CNIH4 GNS PRSS8 EFCAB11 ATP1A1 SNX8 COL27A1 COMMD4 CKS2 IGF2 LENG8 TEX264 SNRPD2 MT-ND5 BIRC5 RHOC SFN PES1 COL1A2 RPP40 DNASE2 SULT1C2 GJA1 S100A10 EXOSC4 CYTH2 GMNN BZW2 CENPN GRN CCL19 SLC12A5 IFI27 REC8 EZH2 NOMO1 H2AC19 LCN12 RIPOR3 PLXND1 GM2A SF3B4 NDUFS8 HEPACAM GSDMB ATP5MF-PTCD1 PRCC ARMH1 CCDC107 HMGN1 H2AJ NDUFS4 EXO1 FITM1 DUSP9 DDAH2 RPL5 COPZ1 EIF6 GNAZ CYP2C9 SMOX NEU1 BCAS4 MELK IL3RA ARF1 MYBL2 HDAC11 KMO CALM3 SLC39A5 PPIA RGS10 RPL27A RNASE1 DBNDD2 RDH16 FBXO32 IL33R THY1 MYL12B GSTM1 UROC1 NME1 CASK PTRH2 BCHE RPS20 MT-ND3 HJURP SNU13 SPARCL1 ATP6V1H ITGA6 HEPN1 IP6K3 MT-ND2 IGFBP3 RHOA DBP ADGRA3 SAA2-SAA4 PLA2G4C PGA3 RBIS COCH ADRA2B MANEAL ATRN HAO2 SULT1A4 TMEM45A BPGM RPL39L PPP1R3C TKT SMIM29 ENAH RPL28 CKB PEA15 RPL36A N4BP2L1 RAP2A SORL1 ANXA10 ASPDH COX6C ESR1 H3-3A RNF181 PILRB ACADVL GPSM1 TUBA1A RPL6 MEA1 ATP5F1E ACACB ASF1B RALY MT-CYB NES SEC14L4 SLC39A7 DUSP23 TOMM7 CYP1A2 RPL32 CCDC167 NUDCD2 RPL38 EIF3D NSMCE2 DRG1 TMEM184A MARCKS RACK1 TOMM22 PGGHG ADAMTS1 SSR3 ACSM1 RACGAP1 IFI27L2 MSH2 ALDH1A1 IFI27L1 DHODH LPA SLC44A3 KIF23 DYNLL1 MRPS23 CTSS SLC29A1 SCD GOLM1 XAF1 ATP6AP1 FAM163B GSTT2B LOXL4 AKR1C2 WDR72 PDGFB KDM8 NPM3 HLA-DPA1 HRAS RUFY3 DLL4 MDK GINS2 DLGAP5 EIF3E KDELR3 CANX NME2 UBE2M FUCA2 SOWAHA FABP4 XTBD1 YBEY LAMA3 NREP EMP1 SRP9 CCL20 LMCD1 TMEM38B NFKBIE NOPCHAP1 THEM6 IQGAP3 TCEAL9 ADRA1B MAT1A PZP TK1 PLGLB1 PHB1 RPL37A FTH1 OR2I1 IMPDH2 OIP5 IMMP2L LILRB5 MTX1 SKAP1 NOL7 SMIM11 SNRPB BTF3 GBA3 FAM180A RPS11 DIRAS3 TMEM50A ARPC1B RPS21 TIMM10 GNAO1 TSTD1 CPEB3 ORM2 CTSD H2AZ1 CDK1 AP1M2 XRCC6 TMEM106C CYP1A1 GGH MT-ATP8 ADIPOR1 CTNNA1 C6 TIPRL PSMG3 PSMD14 CHLSN PSMB10 C11orf98 CHMP2A HSD17B13 TALDO1 CHMP4B GJA5 HLA-DQA2 C11orf96 DES ACADS SPCS1 ZCRB1 TMEM14A ELOVL2 DSN1 MCM2 CAPN2 FKBP9 ZNF687 DNASE1L3 RBBP4 SCAMP3 SPTSSA RMI2 CYP39A1 SNRPF ERRFI1 HCST FAM3B SIK1 CCDC34 CYP3A43 CNTN3 COA3 TRNP1 PDZK1IP1 AGXT2 ZNF706 UBL7 FANCD2 H2BC12 S100A12 PRKDC ITIH2 HEXA MRPL15 RAB11FIP4 CKAP4 CD248 S100A11 CUEDC1 HSPA4 NGFR HNRNPA3 CCL18 CHCHD3 PBLD HAUS1 PFDN6 CPQ RPL37 RPLP0 LY6E C1R DEFA1B SRXN1 SOCS3 KIF2C DCN MAGED1 SLC46A3 PAQR4 INAVA RNASET2 GET3 OLFML2A LGALS3BP TPR AKR1B10 ALKAL2 H4C14 BEX2 SSR2 GDF15 TMEM132A DDX3Y RASD1 LRG1 RPL22L1 NQO1 RPS10 RETREG1 RPS6 CLRN3 IGFALS EIF2D KRT13 MCM3 MRPS16 NFKBIL1 PHYKPL TOMM40 CDC123 SNAPIN DARS2 GDF2 BROX ADM2 SACK1D RPL23 CPED1 APOF EFTUD2 ZCCHC10 SLC25A39 BANF1 HEXB ARGLU1 DCK PMVK MACROH2A1 HSPB1 SDC2 PROZ NDRG3 ACBD6 DNPH1 CFP PTP4A3 PTH1R SAMD1 SLC39A3 SPA17 AIMP2 CCNA2 RFXANK BCL3 BOLA2B UBL5 TPM3 NENF RAC1 METTL5 HIGD1B UGT1A6 BOLA1 SULT1B1 AGAP9 FAM20B ATF3 H1-0 NPM1 LAMA4 TAP1 SERPINE1 HAPLN4 RBM3 HIGD2A PLOD1 RFC3 BLVRA OPTN CLEC1B ASPG NRG1 RAB4A SHC1 RPS24 NDUFA1 FOSB GREM2 MUC13 CEP131 CFHR3 HDGFL2 NME1-NME2 GBP7 UBAP1L PDE6D STT3A H1-2 EPRS1 HSP90AB1 NPIPB5 B3GAT1 SMARCE1 MT1E METTL13 GGPS1 DTNA UCHL5 ALDH8A1 TGM2 MANBAL MAB21L4 SLC9D1 TPPP2 MZF1 MPC2 AGPAT1 TAP2 STAT1 CSTB GCH1 LAPTM4B SLC22A1 SDS PNMA6A TNS2 PLAU RRP15 B3GNT3 MRPS21 ACLY DIPK2B CCNL1 KCNK5 CCT3 UBE2Q1 P3H4 SMYD2 COX4I2 CAPG RASGEF1B NCAPG FNDC4 AURKB PLIN1 CCDC198 ELOC USP9Y CSNK2B CYP2D7 LYZ SCPEP1 TSNAX PEMT MFAP3L SLC25A47 MAPRE1 STAP2 GMPS SRP14 CDK5 NEDD8 LIG1 GGTA1 SUPT4H1 LYPD1 TNFSF14 C14orf180 MT1M SLC25A6 LMNA MT1X APIP FAM13A MAPK3 ANLN FAM193B GOLGA8B MCM5 FANCI TAF9 GLMP ATF5 UGT1A10 DBNDD1 PIGU MYOM2 EFNA4 PRPF6 SAMM50 S100A6 RTL8A CRHBP GTF2A2 TATDN1 YIF1B PCK1 COX6A2 DERL1 EEF1G ENGASE NCSTN CNDP1 SPINK1 RPS19 IFT52 FKBP11 ST14 KRTCAP2 CRIP1 CYP4A11 LOXL2 NKTR CDKN2B STEAP3 CNPY2 PHF19 KRT23 BAX CCNB2 RPL35A CD74 TBC1D7 BHMT HAMP S100A9 PSMB9 ACSL1 EVL CYP2E1 CENPU HLA-F COA6 HLA-DPB1 TXNDC12 PABPC1 UFC1 RPL30 APOE VRK1 RASSF3 ATP6V1D B9D1 FOS UGT2B11 CES3 PIGC ADGRG7 ABCA9 MKKS CYP8B1 MTHFD2L SQSTM1 HOMER3 XRCC1 TDRKH NDUFA7 RAMP1 PSMB4 LRCOL1 NIPAL2 STARD5 PLXNB1 COXFA4 ALDOA SLC17A9 LAGE3 MMP9 PDCD5 ARPC1A GOLPH3L RAD51 RCAN1 BCO2 GLS2 FST IGF1 AADAT OLA1 ADAMTS13 CYP2C19 BGN CAPRIN1 SLC27A5 RPL14 POLR3C MTHFD1L CADM1 ATP5PD SAA2 HHIP SLC61A1 MST1 CYP21A2 BUB1 SLC6A13 GLYAT CAP2 SLC51B DCDC2 HMGB2 CMTM7 IRAK1 LIPG AKIP1 ZNF581 RECQL4 FBLN1 NDC80 RAD51AP1 CRNKL1 NPY1R ERGIC3 TDO2 PSME1 C19orf53 PA2G4 NTPCR GPM6A PRR11 TP53I3 FBP1 DPCD SOX18 VPS72 BCAM MCM6 RUSC1 RPL7 COPS9 CNTFR SPAG4 S100P TOR3A
